Paper: PMC2803310
Source: Rummagene, which extracts columns of genes from supplementary tables. Genes are given as human symbols even where the study used another organism, and not in the table's order.

Column: v1.xml-Table_1-Gene
Genes (7): SLC11A2, SLC15A1, SLC16A1, SLC1A1, SLC36A1, SLC46A1, SLC5A1
